Paper: PMC2395229
Source: Rummagene, which extracts columns of genes from supplementary tables. Genes are given as human symbols even where the study used another organism, and not in the table's order.

Column: gb-2008-9-1-r19.nxml--Unnamed_0
Caption: in innate immunity-related networks compared to cell environment and cell movement-related networks (p = 0.0**2**)  Selected transcriptsContribution from translationSMARCA2SMARCB1MEF2CMEF2DNF-KBIAOncostatin M receptor/IL6STCaspase 8Caspase 9OAS1IRF3IFI16RARARXRARXRBSTAT6EGR1IGFBP1MMP3SLC27A3Contribution from transcriptionPPARAPPARDCEBPAHLFADH1BADH1CADH6ApoHSERPINA1SERPINA4SERPINF2Complement component 1, sComplement component 3Complement component 4AComplement component 5Complement component 6Fibrinogen AFibrinogen BFibrinogen GTNFSF10/TRAILIL6RBMP2PDGFBTranslational repressionMMEE-cadherinCYP3A4CYP3A5CYP2B6CYP7B1CYP2A6CYP2C19CYP4F3TGFBR2VEGFInsulin receptorLeptin receptor
Genes (38): ADH1B, ADH1C, ADH6, BMP2, CEBPA, CYP2A6, CYP2B6, CYP2C19, CYP3A4, CYP3A5, CYP4F3, CYP7B1, EGR1, HLF, IFI16, IGFBP1, IL6R, IRF3, MEF2C, MEF2D, MME, MMP3, OAS1, PDGFB, PPARA, PPARD, RARA, RXRA, RXRB, SERPINA1, SERPINA4, SERPINF2, SLC27A3, SMARCA2, SMARCB1, STAT6, TGFBR2, VEGFA
